Paper: PMC9523556
Source: Rummagene, which extracts columns of genes from supplementary tables. Genes are given as human symbols even where the study used another organism, and not in the table's order.

Column: supplemental_table_1_ddac113.xlsx-Sheet1-Variant_information
Caption: an eye disorder gene panel, we identified 48 variants in 40 patients (Fig. 2, **Supplementary Material, Table S1**)  Click here for additional data file
Genes (26): ARR3, ASPH, CACNA1F, CNGB1, CNNM4, COL11A1, COL18A1, COL2A1, CRYBA4, FAM161A, GUCY2D, IFT140, KIF21A, LRPAP1, MYOC, NYX, OPN1LW, PAX6, PDE6H, PIKFYVE, PRIMPOL, RPGR, SCO2, SLC39A5, TRPM1, TUB

Column: supplemental_table_3_ddac113.xlsx-Sheet1-Gene
Caption: ocular developmental genes and high myopia genes (505 genes, versions available on https://www.erasmusmc.nl/nl-nl/patientenzorg/laboratoriumspecialismen/klinische-genetica (39), **Supplementary Material, Table S3**  Click here for additional data file
Genes (501): ABCA4, ABCB6, ABCC6, ABHD12, ACBD5, ACO2, ACTB, ACTG1, ADAM9, ADAMTS10, ADAMTS17, ADAMTS18, ADAMTSL4, ADGRV1, ADIPOR1, AFG3L2, AGBL1, AGBL5, AGK, AHI1, AHR, AIPL1, ALDH1A3, ALMS1, ALX3, ANTXR1, AP3B1, AP3D1, ARHGEF18, ARL13B, ARL2BP, ARL3, ARL6, ARMC9, ARR3, ARSG, ASB10, ASPH, ASRGL1, ATF6, ATOH7, ATP1A3, B3GLCT, B9D1, B9D2, BBIP1, BBS1, BBS10, BBS12, BBS2, BBS4, BBS5, BBS7, BBS9, BCOR, BEST1, BFSP1, BFSP2, BLOC1S3, BLOC1S6, BMP4, BMP7, BSG, C12orf57, C1QTNF5, C3, CA4, CABP4, CACNA1F, CACNA2D4, CAPN5, CC2D2A, CCT2, CDH2, CDH23, CDH3, CDHR1, CEP104, CEP120, CEP164, CEP250, CEP290, CEP41, CEP78, CEP83, CERKL, CFAP410, CFB, CFH, CFI, CHD7, CHM, CHMP4B, CHRDL1, CHST6, CIB2, CISD2, CLCC1, CLDN19, CLN3, CLN5, CLN6, CLN8, CLRN1, CNGA1, CNGA3, CNGB1, CNGB3, CNNM4, COL11A1, COL11A2, COL18A1, COL25A1, COL2A1, COL8A2, COL9A1, COL9A2, COL9A3, CPAMD8, CPLANE1, CPSF1, CRB1, CRX, CRYAA, CRYAB, CRYBA1, CRYBA2, CRYBA4, CRYBB1, CRYBB2, CRYBB3, CRYGB, CRYGC, CRYGD, CRYGS, CSPP1, CTDP1, CTNNA1, CTNND1, CTSD, CTSH, CWC27, CYP1B1, CYP4V2, DCN, DHDDS, DHX38, DKC1, DNM1L, DNMBP, DPYD, DRAM2, DTHD1, DTNBP1, EFEMP1, ELOVL1, ELOVL4, ELP4, EMC1, EPG5, EPHA2, EXOSC2, EYA1, EYS, FA2H, FAM161A, FBN1, FBN2, FLVCR1, FOXC1, FOXE3, FOXL2, FRAS1, FREM1, FREM2, FRMD7, FSCN2, FTL, FYCO1, FZD4, GALK1, GALM, GALT, GCNT2, GDF3, GDF6, GFER, GJA1, GJA3, GJA8, GLI2, GLIS2, GNAT1, GNAT2, GNB3, GNPTG, GPR143, GPR179, GRHL2, GRIP1, GRK1, GRM6, GRN, GSN, GUCA1A, GUCA1B, GUCY2D, HARS1, HCCS, HGSNAT, HK1, HMGB3, HMX1, HPS1, HPS3, HPS4, HPS5, HPS6, HSF4, IDH3A, IDH3B, IFT140, IFT172, IFT27, IFT38, IFT43, IFT52, IFT54, IFT74, IFT81, IGBP1, IMPDH1, IMPG1, IMPG2, INPP5E, INVS, IPO13, IQCB1, JAM3, KATNIP, KCNJ13, KCNV2, KERA, KIAA0586, KIAA1549, KIF11, KIF21A, KIF3B, KIF7, KIZ, KLHL7, KRT12, KRT3, LAMA1, LAMB2, LCA5, LCAT, LEMD2, LIM2, LOXL3, LRAT, LRIT3, LRMDA, LRP2, LRP5, LRPAP1, LSS, LTBP2, LYST, LZTFL1, MAB21L2, MAF, MAK, MAPKAPK3, MERTK, MFN2, MFRP, MFSD8, MIP, MITF, MKKS, MKS1, MLPH, MTTP, MVK, MYO5A, MYO7A, MYOC, NAA10, NAGLU, NBAS, NDP, NEK2, NEK8, NEUROD1, NHS, NMNAT1, NPHP1, NPHP3, NPHP4, NR2E3, NR2F1, NRL, NYX, OAT, OCA2, OCRL, OFD1, OPA1, OPA3, OPN1LW, OPN1MW, OPN1SW, OPTN, OR2W3, OTX2, OVOL2, P3H2, P4HA2, PANK2, PAX2, PAX6, PCARE, PCDH15, PCYT1A, PDE6A, PDE6B, PDE6C, PDE6D, PDE6G, PDE6H, PDZD7, PEX1, PEX2, PEX26, PEX6, PEX7, PGK1, PHOX2A, PHYH, PIGL, PIK3R1, PIKFYVE, PITPNM3, PITX2, PITX3, PLA2G5, PLK4, PNPLA6, POC1B, POC5, POMGNT1, PPT1, PRCD, PRDM13, PRDM5, PRIMPOL, PROM1, PRPF3, PRPF31, PRPF4, PRPF6, PRPF8, PRPH2, PRSS56, PXDN, RAB28, RAB3GAP2, RARB, RAX, RAX2, RBP3, RBP4, RCBTB1, RD3, RDH11, RDH12, RDH5, REEP6, RGR, RGS9, RGS9BP, RHO, RIMS1, RIMS2, RLBP1, ROM1, RP1, RP1L1, RP2, RP9, RPE65, RPGR, RPGRIP1, RPGRIP1L, RS1, RTN4IP1, SAG, SALL2, SALL4, SAMD11, SC5D, SCAPER, SCO2, SDCCAG8, SEMA4A, SGSH, SHH, SIPA1L3, SIX3, SIX6, SLC16A12, SLC24A1, SLC24A5, SLC25A46, SLC33A1, SLC38A8, SLC39A5, SLC45A2, SLC4A11, SLC52A2, SLC7A14, SMOC1, SNRNP200, SOX2, SOX5, SPATA7, SPP2, SRD5A3, SSBP1, STRA6, SUFU, TACSTD2, TAMALIN, TCF4, TCOF1, TCTN1, TCTN2, TCTN3, TDRD7, TEAD1, TEK, TENM3, TFAP2A, TGFBI, TGIF1, TIMM8A, TIMP3, TMEM107, TMEM126A, TMEM138, TMEM216, TMEM231, TMEM237, TMEM67, TMEM98, TOPORS, TPP1, TREX1, TRIM32, TRNT1, TRPM1, TSPAN12, TTC8, TTLL5, TUB, TUBA3D, TUBB3, TUBB4B, TUBGCP4, TUBGCP6, TULP1, TYR, TYRP1, UBIAD1, UNC119, UNC45B, USH1C, USH1G, USH2A, USP45, VAX1, VCAN, VIM, VSX1, VSX2, WASHC5, WDPCP, WDR19, WDR36, WFS1, WHRN, WRN, YAP1, YME1L1, ZEB1, ZNF408, ZNF423, ZNF469, ZNF513, ZNF644
